Paper: PMC7778588
Gene lists read by software from the paper's tables and supplementary files (Rummagene). Names were converted to human gene symbols, whatever the organism studied; row order is not kept.

Column: thnov11p1732s3.xlsx-positively-regualted-gene
Caption: Supplementary table S2  Click here for additional data file
Genes (1774): A4GALT, AASDHPPT, ABCA2, ABCB4, ABCC6, ABCD1, ABCG1, ABHD12, ABHD14A, ABHD17C, ABHD2, ABHD3, ABI2, ABITRAM, ABTB1, ACBD3, ACBD6, ACER2, ACER3, ACHE, ACP3, ACP5, ACSL4, ACTG2, ACTN1, ACTN4, ACVR2B, ACYP1, ADAM11, ADAP2, ADCY1, ADD3, ADPRM, AFG2A, AFG2B, AGBL5, AGO1, AGO3, AGO4, AGPAT3, AHI1, AIF1L, AIFM2, AKIP1, AKNA, AKR1B15, ALDH3B2, ALDH4A1, ALDH9A1, ALG14, ALG6, ALG9, ALKBH5, ALS2, AMDHD1, AMIGO2, ANAPC15, ANGPTL4, ANKFY1, ANKRD18B, ANKRD34A, ANKRD39, ANKRD46, ANKRD9, ANKS6, ANLN, ANO9, AOPEP, AP5B1, APCDD1, APOBEC3B, APOC1, APOD, APOLD1, AQP11, ARB2A, ARF6, ARHGAP12, ARHGAP27, ARHGAP33, ARHGEF26, ARHGEF28, ARHGEF40, ARHGEF6, ARID3A, ARL4C, ARL6IP1, ARL6IP6, ARMCX5-GPRASP2, ARPIN-AP3S2, ARRDC4, ARSB, ARSD, ASF1B, ASPNAT, ASRGL1, ASXL2, ATAD2, ATAD5, ATG16L1, ATG4B, ATG4D, ATG9A, ATL1, ATL3, ATOSB, ATP13A2, ATP2B1, ATP6V1C2, AUNIP, AURKA, AVL9, B3GALNT1, B3GALNT2, B3GAT3, B3GNT2, B3GNT8, B4GALNT1, B4GALNT3, B4GALT5, BACE1, BAD, BAG2, BAG3, BAGE5, BAHCC1, BAIAP2, BBOF1, BCL2L12, BCL2L2-PABPN1, BCL7A, BCL9L, BCO1, BCOR, BEGAIN, BEND3, BIK, BLM, BLNK, BLVRA, BMAL2, BMF, BMP4, BMP7, BMP8B, BORA, BRD4, BRICD5, BRIP1, BRMS1L, BRPF3, BRSK2, BRWD3, BTBD2, BTBD3, BTG3, BTRC, BUB1B, C15orf61, C16orf86, C17orf113, C17orf58, C19orf44, C1QTNF1, C1orf115, C21orf91, C2CD4C, C2orf72, C2orf76, C2orf92, C5, C5orf34, C8orf44-SGK3, CADM4, CALHM2, CAPN2, CAPN5, CAPRIN2, CAPZA1, CARD10, CARM1, CARS2, CASP2, CATSPERQ, CAV2, CBFB, CBLL1, CBR3, CBX1, CBX3, CBX5, CCDC112, CCDC121, CCDC150, CCDC71L, CCDC83, CCDC89, CCL3, CCNA1, CCNA2, CCNB2, CCND1, CCNE2, CCNG1, CCNI2, CCNJ, CCNO, CCNY, CCSAP, CD151, CD274, CD276, CD302, CDC25A, CDC25B, CDC25C, CDC34, CDC42, CDC42EP2, CDC42EP3, CDC42EP5, CDC42SE1, CDC42SE2, CDC50B, CDC6, CDCA3, CDCA4, CDK1, CDK16, CDK2, CDK5R1, CDK6, CDKL4, CDKN1B, CDKN2C, CDON, CEBPA, CEBPB, CELSR2, CENPI, CENPK, CENPQ, CENPV, CEP152, CEP72, CEP89, CERS1, CERS4, CFAP20, CFAP20DC, CFAP418, CFAP92, CFL2, CGAS, CGB7, CHADL, CHAMP1, CHCHD4, CHDH, CHEK2, CHID1, CHML, CHRNA3, CHST7, CHST8, CIART, CILK1, CILP2, CIP2A, CISH, CIT, CITED4, CKAP2, CKAP2L, CKB, CLASP2, CLDN23, CLDN9, CLGN, CLIC4, CLPSL1, CLSPN, CLTA, CMIP, CMTM3, CMTM4, CMTM7, CMTM8, CNBP, CNIH2, CNKSR3, CNNM2, CNNM3, CNOT1, CNOT3, CNOT6, CNOT6L, COA1, COCH, COLEC12, COMMD7, COMT, CORO2A, CPAP, CPNE2, CPSF4, CRABP1, CRACD, CRAT, CRIM1, CRIPT, CRMP1, CRTC1, CSNK2B, CSRP2, CTBP2, CTBS, CTDSP2, CTDSPL, CTHRC1, CTSO, CTSV, CTU2, CUX1, CXADR, CXCL16, CYB5B, CYB5R3, CYP1A1, CYP2E1, CYP2U1, DAGLA, DAP3, DCAF1, DCAF15, DCAKD, DCBLD1, DCK, DCLK1, DCLRE1C, DCPH1, DCPS, DCTN4, DDIAS, DDX17, DDX52, DEGS1, DEGS2, DENND10, DENND1A, DENND4B, DENND6A, DEPDC1B, DEPDC5, DEPP1, DERA, DFFB, DGKA, DGLUCY, DHRS2, DHRS7B, DIAPH3, DICER1, DIP2A, DIP2B, DIPK1A, DIPK1B, DIRAS1, DISC1, DIXDC1, DLC1, DLGAP3, DLL1, DLX3, DMAC2, DMTN, DNA2, DNAAF5, DNAJA1, DNAJA4, DNAJB5, DNAJC22, DNAJC24, DNAJC25-GNG10, DNMBP, DNMT3A, DOCK9, DOK1, DOK4, DOK7, DOLPP1, DPF3, DPY19L1, DPY19L4, DPYSL4, DRC8, DSC2, DSCC1, DSE, DSG2, DTL, DTNB, DTX2, DUSP18, DUSP6, DUSP9, E2F2, E2F5, E2F7, EBLN2, ECT2, EDA2R, EDARADD, EDEM3, EEF2K, EFCAB14, EFCAB7, EFHD1, EFNA3, EFNB1, EFS, EIF2B5, EIF3L, EIF4EBP2, EIF4EBP3, EIF4G2, EIF5A2, ELF4, ELFN1, ELK3, ELOVL2, ELOVL7, EMC7, EMC8, EMD, EME1, EMID1, EML1, EN2, ENHO, ENTPD7, EOGT, EPB41L4B, EPHA10, EPHX1, EPS15L1, EPS8, ERAP1, ERBIN, ERCC6L, ERF, ERFE, ERI1, ERO1B, ERP27, ERP44, ERV3-1, ESCO2, ESR1, ESRP2, ETNK2, ETV2, ETV5, EVI5, EVL, EXOSC6, EXT1, EYA3, F8, FA2H, FAABTP, FABP5, FADS2, FAM110A, FAM111A, FAM135A, FAM151B, FAM161B, FAM171B, FAM209B, FAM20B, FAM229A, FAM234B, FAM3B, FAM43A, FAM53A, FAM81A, FAM89A, FANCA, FANCC, FANCE, FANCI, FANK1, FAR2, FARP1, FAS, FASN, FASTK, FAXDC2, FBLIM1, FBXL14, FBXL18, FBXO11, FBXO15, FBXO21, FBXO27, FBXO28, FBXO4, FBXO41, FBXO44, FBXO6, FBXW8, FCHO2, FCHSD1, FEM1A, FEN1, FERMT2, FERMT3, FGD1, FGF13, FGFRL1, FHIP2A, FKBP1A, FKBP9, FLT4, FMNL2, FMNL3, FMO5, FN3KRP, FNDC4, FOLR1, FOS, FOXA2, FOXD1, FOXD2, FOXM1, FOXO1, FOXO6, FRRS1, FTCDNL1, FTSJ1, FURIN, FUT1, FXYD6, FYCO1, FYTTD1, FZD1, FZD4, FZD5, FZD6, FZD8, FZD9, G2E3, GAB1, GAB2, GABPB1, GAD1, GADD45B, GADD45G, GAL, GALC, GALNS, GALNT12, GALNT16, GALNT7, GALR2, GAREM2, GARRE1, GAS2L3, GATA2, GATA6, GBP2, GCSH, GDF1, GDF15, GEN1, GFPT2, GGA3, GGH, GINS2, GJB2, GLCE, GLIPR2, GLIS2, GLTP, GLUL, GMNN, GMPR, GNAZ, GNB4, GNE, GNG12, GNG5, GNPNAT1, GOLM2, GPAT3, GPATCH2, GPCPD1, GPD1L, GPI, GPR137C, GPR153, GPR157, GPR160, GPR176, GPR27, GPR68, GPRC5A, GPSM1, GRAMD1A, GRAMD2B, GREB1, GRHL1, GRINA, GRM4, GSC, GSTCD, GTF2A2, GTF2B, GTF3C5, GTPBP1, GUCY1A1, GUCY1B1, GUK1, GXYLT2, GYG2, H1-0, H1-10, H1-2, H1-3, H1-4, H1-5, H1-6, H2AC11, H2AC12, H2AC13, H2AC14, H2AC16, H2AC17, H2AC21, H2AC4, H2AC6, H2AC7, H2AC8, H2AX, H2AZ2, H2BC1, H2BC11, H2BC12, H2BC13, H2BC14, H2BC15, H2BC17, H2BC18, H2BC21, H2BC26, H2BC5, H2BC9, H3-4, H3-5, H3C1, H3C10, H3C11, H3C12, H3C13, H3C14, H3C15, H3C2, H3C3, H3C4, H3C6, H3C7, H3C8, H4C1, H4C14, H4C2, H4C3, H4C4, H4C5, H4C6, H4C8, HAGH, HASPIN, HAUS8, HBA1, HCAR1, HCAR2, HCAR3, HCN2, HDGFL3, HEBP1, HECTD2, HELB, HERC3, HESX1, HGSNAT, HHAT, HHEX, HIC2, HID1, HINT1, HIPK3, HJURP, HMGB1, HMGB2, HMOX1, HNRNPAB, HNRNPH3, HNRNPUL1, HNRNPUL2, HOXA5, HOXB7, HSD17B1, HSP90AA1, HSPA2, HSPB1, HSPBAP1, HSPE1-MOB4, HYLS1, ICA1L, ICOSLG, IER5L, IFITM1, IFITM10, IFRD2, IFT140, IGDCC3, IGF2BP2, IGFBP2, IGFL1, IGHMBP2, IGSF3, IGSF8, IL10RB, IL11, IL13RA1, IL17RA, IL17RB, IL17REL, IL18, IL18BP, IL1RAP, IL6ST, INF2, ING1, INIP, INPP5F, INPP5J, IQGAP3, IRF1, IRF5, IRX2, ISG20, ISM1, ITGA2, ITGA3, ITGA5, ITGA6, ITGA7, ITGB2, ITM2C, ITPK1, ITPKA, ITPR3, ITPRIP, JADE1, JADE3, JAG2, JPT2, JTB, KAT6B, KATNAL1, KAZN, KBTBD11, KCNC3, KCNG1, KCNG3, KCNH2, KCNJ13, KCNJ3, KCNJ4, KCNK13, KCNK5, KCTD10, KCTD12, KCTD15, KCTD6, KDM1B, KDM3A, KDM4B, KDM4D, KIAA1958, KICS2, KIF11, KIF15, KIF18A, KIF18B, KIF1A, KIF23, KIF24, KISS1, KLC3, KLF10, KLF11, KLF5, KLF6, KLF9, KLHL13, KLHL17, KLHL2, KLHL21, KLHL23, KLHL24, KLHL35, KLHL36, KLRG2, KMT5A, KNL1, KNSTRN, KNTC1, KPNA2, KREMEN1, LAMA3, LAMB1, LAMP2, LARGE2, LBR, LCK, LCLAT1, LDLRAP1, LENG1, LFNG, LGALSL, LGMN, LHX1, LHX2, LHX6, LIFR, LIG1, LIMA1, LIMS1, LIN9, LINGO1, LIPA, LMAN1, LMBR1L, LMF1, LMLN, LMO4, LMX1B, LOC389831, LOC728392, LONRF1, LOXL1, LOXL3, LPCAT2, LPIN2, LRFN1, LRIG3, LRP11, LRP3, LRP5, LRP8, LRR1, LRRC20, LRRC37A3, LRRC56, LRRC69, LRRC8B, LRRC8E, LRTM2, LSM1, LSM11, LSM12, LTBP4, LYSMD4, LZTFL1, MAFA, MAFF, MAFG, MAGIX, MAGT1, MALRD1, MAN1A2, MAN2A2, MANBA, MANBAL, MANEAL, MAP3K1, MAP3K20, MAP6D1, MAPKBP1, MAPRE1, MARVELD3, MAST3, MAT2A, MAVS, MBLAC2, MBOAT1, MBOAT2, MCF2L, MCFD2, MCL1, MCM2, MCM4, MCM5, MCM7, MCM9, MCOLN3, MDK, MEAF6, MEAK7, MED20, MED25, MEF2A, MEIOB, MERTK, MESP1, METAP1D, METRNL, MFAP2, MFAP3, MGAT1, MICAL3, MIEN1, MIER2, MINDY4, MIOS, MKI67, MMD, MMP15, MMP28, MMP9, MMS22L, MNS1, MOB4, MON1B, MPZL3, MRE11, MRNIP, MROH1, MRPS26, MSANTD3, MSANTD3-TMEFF1, MSI1, MSMB, MSX1, MT1F, MT2A, MTA3, MTARC1, MTCH1, MTERF3, MTFR2, MTHFD1L, MTMR7, MXRA7, MYADM, MYB, MYBL1, MYBL2, MYD88, MYL6B, MYO19, MYPOP, N4BP2L1, NAB2, NATD1, NBL1, NBPF1, NBPF3, NCAPH2, NCBP1, NCK2, NCKAP1, NCOR2, NCS1, NDC1, NDE1, NDRG1, NDRG2, NDST1, NDUFA7, NDUFB10, NDUFV3, NECTIN1, NEDD4, NEK3, NETO2, NEU3, NFE2L2, NFE2L3, NFIX, NFYC, NHLRC4, NIPAL2, NIPSNAP3A, NKX2-8, NLGN2, NMRAL1, NMU, NNT, NOD1, NOP9, NOTCH2, NPEPL1, NPFF, NPHP1, NPHP4, NR2C1, NR2C2, NR2F1, NR2F6, NRBP1, NRGN, NRTN, NSRP1, NT5DC2, NUDT1, NUDT8, NUFIP2, NUP153, NUP155, NUP43, NUP50, NUP58, NUP62CL, NXPH3, NXT2, OAF, OAS3, OCLN, OCRL, OPLAH, OPRL1, OSBP2, OSGEPL1, OSGIN1, OSR2, OST4, OTUD6B, OVGP1, OVOL1, PABIR3, PABPN1, PAICS, PAK3, PAK4, PAOX, PAQR3, PAQR4, PARD6B, PARK7, PARP12, PARP2, PARP8, PARS2, PASK, PATL1, PATZ1, PAXIP1, PBK, PCBD2, PCDH1, PCDH10, PCDHAC1, PCDHB16, PCDHB4, PCDHB8, PCDHGA10, PCDHGB1, PCDHGC3, PCGF5, PCYOX1, PDGFB, PDK2, PDLIM1, PDLIM7, PDXK, PEA15, PEDS1, PEMT, PER1, PER3, PES1, PEX26, PGAP6, PGBD3, PGF, PGM2L1, PGP, PGS1, PHAF1, PHF13, PHF2, PHOSPHO1, PIAS2, PIERCE2, PIGK, PIK3C2B, PIK3CB, PIK3IP1, PIK3R2, PIK3R3, PILRB, PIM2, PIMREG, PINK1, PIP4K2A, PIP4K2C, PIP4P1, PIP5KL1, PITPNA, PITPNM2, PKD2, PKDCC, PKIA, PKMYT1, PKP1, PLA2G15, PLA2G4B, PLAC8, PLAUR, PLCB3, PLCD3, PLCH1, PLCH2, PLD1, PLD6, PLEK2, PLEKHA1, PLEKHD1, PLEKHF1, PLEKHG1, PLEKHG3, PLEKHG4, PLEKHH1, PLEKHM1, PLEKHO1, PLIN2, PLIN5, PLK3, PLK4, PLOD3, PLP2, PLPP3, PLPPR3, PLXNA3, PLXND1, PMAIP1, PMEL, PMF1-BGLAP, PMP22, PNKP, PNMA2, PNN, POFUT3, POGLUT3, POLA1, POLD3, POLE, POLE2, POLQ, POLR1E, POLR1H, POLR2J3, POLR3G, POMGNT2, POMZP3, PON2, PPARD, PPCS, PPM1E, PPP1CA, PPP1R3D, PPP2R1B, PPP2R5E, PPP6C, PRC1, PRDM10, PRELID2, PRELID3B, PRKCZ, PRKX, PRMT2IP, PRMT7, PRPF8, PRR11, PRR12, PRR14, PRR19, PRRT4, PRRX2, PRTG, PSAP, PSCA, PSD, PSEN1, PSIP1, PSMD10, PSMD8, PSPC1, PSRC1, PSTPIP2, PTDSS2, PTER, PTGER4, PTGES, PTGFRN, PTH2, PTPDC1, PTPN14, PTPN18, PTPRF, PTPRU, PXK, PXYLP1, PYGL, PYY, RAB11FIP5, RAB21, RAB23, RAB28, RAB31, RAB36, RAB37, RAB3B, RAB3D, RAB3IL1, RAB40C, RAB6D, RACGAP1, RAD1, RAD18, RAD23B, RAD51, RAD54B, RAD54L2, RAD9A, RADIL, RADX, RALA, RALGDS, RALGPS2, RAMP1, RANBP10, RANBP6, RAP2A, RARA, RASAL2, RASEF, RASGEF1A, RASL10A, RASSF2, RASSF3, RAVER2, RBBP8NL, RBM12, RBM12B, RBM14, RBM14-RBM4, RBM22, RBM24, RBMXL1, RCBTB1, RCC1, RCE1, RCL1, RCN1, RDH13, RECK, REEP4, REM2, RENBP, REPS2, RERE, RESF1, REXO5, RFWD3, RFX1, RGMB, RGS10, RGS14, RGS3, RHBDF1, RHOF, RHOG, RHPN2, RIBC2, RIC3, RILPL1, RIMKLA, RIPK4, RIPOR1, RIPOR3, RMC1, RMI2, RNF121, RNF13, RNF208, RNF216, RNF224, RNF34, RNF38, RNF7, RNFT1, RORA, RP2, RPE, RPRML, RPS6KA5, RPS6KA6, RPS6KB2, RRAGD, RRM2, RTBDN, RTF1, RTL8B, RTL8C, RTN2, RTN4RL1, RTTN, RUFY3, RUMY1, S1PR2, SACK1D, SALL4, SAMD10, SAMD12, SASH1, SASS6, SBNO2, SCAF4, SCAMP2, SCAMP4, SCAMP5, SCCPDH, SCD, SCHIP1, SCLT1, SCML1, SCML2, SDC3, SECTM1, SEL1L3, SELENON, SELENOO, SELENOP, SEMA4B, SEMA4C, SEMA4F, SEMA6B, SEMA7A, SENP1, SENP5, SEPTIN10, SERINC5, SERP1, SERPINB1, SERPINB9, SERTAD2, SESTD1, SETD1B, SF1, SF3A1, SF3B6, SFT2D2, SFXN5, SGCG, SGK3, SGMS2, SGO1, SGPL1, SGSM2, SGTB, SH2D3A, SH2D5, SH3BP2, SH3TC1, SHANK3, SHC2, SHCBP1, SHFL, SHISA8, SHISA9, SHROOM1, SHROOM2, SIGIRR, SIK1, SIK2, SIK3, SIMC1, SINHCAF, SIX1, SIX2, SIX4, SKA3, SKP2, SLC10A5, SLC12A4, SLC12A7, SLC16A1, SLC16A5, SLC16A6, SLC1A2, SLC1A4, SLC20A1, SLC22A15, SLC22A5, SLC23A2, SLC24A3, SLC25A17, SLC25A29, SLC25A30, SLC25A36, SLC26A1, SLC27A2, SLC2A1, SLC2A10, SLC35B4, SLC35D1, SLC35D2, SLC35E4, SLC35F2, SLC35F6, SLC35G1, SLC36A1, SLC36A4, SLC37A1, SLC39A10, SLC39A6, SLC3A2, SLC41A1, SLC46A1, SLC47A1, SLC4A8, SLC52A3, SLC5A3, SLC5A6, SLC66A3, SLC67A2, SLC6A14, SLC6A9, SLC7A5, SLC7A6, SLC9A7, SLF1, SLFN11, SMAD7, SMC4, SMCHD1, SMIM26, SMN1, SMPD1, SMPD2, SMPD4, SMUG1, SMURF1, SMURF2, SNRK, SNTB1, SNX10, SNX18, SNX24, SNX9, SOCS3, SORD, SOWAHA, SOWAHC, SOX18, SP1, SP6, SPACA9, SPAG5, SPATA2, SPC25, SPDYC, SPESP1, SPHK1, SPIN4, SPINK2, SPINK8, SPIRE1, SPIRE2, SPON2, SPR, SPRING1, SPSB3, SPTLC1, SRP72, SRR, SRRM3, SRSF7, SRSF9, SS18L1, SSRP1, ST3GAL1, ST3GAL2, ST6GALNAC4, ST8SIA6, STAM, STAT5A, STAT5B, STEAP3, STIMATE, STMN3, STOX2, STX1A, STX3, SULT2B1, SUN2, SUSD3, SUV39H1, SYNE2, SYNJ2, SYNJ2BP-COX16, SYP, SYT3, SYT7, SYTL2, SYTL4, TAB3, TACC1, TAF4, TAF5L, TANC2, TANGO2, TAPBPL, TBC1D10A, TBC1D13, TBC1D15, TBC1D19, TBC1D2B, TBC1D8, TBL1XR1, TBX2, TCF12, TCTN2, TEAD3, TEDC1, TEPSIN, TERT, TES, TFAP2C, TFEB, TGIF2, THAP10, THEMIS2, THSD4, THUMPD1, TICAM1, TICRR, TIGD7, TIPE1, TK1, TLCD3A, TM7SF3, TMBIM1, TMCO1, TMED2, TMED4, TMED5, TMED8, TMEM101, TMEM109, TMEM116, TMEM120B, TMEM121, TMEM127, TMEM132A, TMEM150C, TMEM154, TMEM17, TMEM178B, TMEM183A, TMEM184C, TMEM185A, TMEM185B, TMEM191B, TMEM191C, TMEM201, TMEM229B, TMEM37, TMEM39B, TMEM54, TMEM59L, TMEM62, TMEM87A, TMEM91, TMEM97, TMPO, TMPRSS2, TMTC4, TNFAIP2, TNFRSF10B, TNFSF13, TNK2, TNPO1, TNS3, TOE1, TOGARAM1, TOMM20, TOMM34, TOMM40, TOP2B, TP53BP2, TP53I11, TP53INP1, TP53INP2, TP73, TPCN1, TPP1, TPRN, TRAF3IP2, TRAF4, TRAM2, TRAPPC14, TRDMT1, TRERF1, TRIL, TRIM14, TRIM25, TRIM33, TRIM36, TRIM47, TRIM62, TRIM7, TRIP13, TRNAU1AP, TRPV4, TSEN34, TSKU, TSLIG3C, TSPAN12, TSPAN33, TSPAN6, TTC21B, TTC38, TTC39A, TTC7B, TTF1, TTI1, TTL, TTLL5, TTPA, TTYH1, TTYH2, TTYH3, TUB, TUBA1B, TUBB6, TUBGCP4, TULP3, TXNDC16, TXNIP, TXNRD1, TYMS, U2AF2, UAP1, UBALD2, UBE2B, UBE2C, UBE2F, UBE2W, UBL7, UGCG, UGDH, UGT1A3, UHMK1, UHRF1, ULBP3, UNC93B1, UPK3BL1, URGCP-MRPS24, UROS, USP12, USP2, USP28, USP31, USP6NL, UXS1, UXT, VASN, VASP, VAV2, VBP1, VCL, VEGFB, VEZT, VIM, VIPR1, VKORC1L1, VMA21, VMO1, VPS37C, VPS37D, VPS50, VRK1, VRK3, VSIG10, VWA5A, WASF2, WASF3, WDFY1, WDHD1, WDR4, WDR62, WDSUB1, WEE1, WFDC2, WFS1, WIPF2, WNK1, WNT3, WRAP73, XBP1, XIAP, XK, XKR7, XPO4, XRCC3, XRN2, YBX3, YEATS2, YIPF1, YJEFN3, YPEL3, YTHDC2, YTHDF3, YWHAH, ZBTB10, ZBTB21, ZBTB34, ZBTB38, ZBTB45, ZC3H12A, ZC3HAV1, ZDHHC13, ZDHHC20, ZDHHC23, ZDHHC24, ZDHHC3, ZDHHC8, ZIC1, ZIC5, ZMAT3, ZMIZ1, ZMIZ2, ZNF106, ZNF213, ZNF275, ZNF296, ZNF345, ZNF367, ZNF395, ZNF396, ZNF398, ZNF414, ZNF425, ZNF519, ZNF532, ZNF628, ZNF670, ZNF672, ZNF703, ZNF750, ZNF792, ZNF8, ZNF853, ZNRF2, ZNRF3, ZSCAN25, ZYG11A, ZYX

Column: thnov11p1732s3.xlsx-negatively-regulated-gene
Caption: Supplementary table S2  Click here for additional data file
Genes (1597): AARD, ABCC3, ABCF3, ABCG2, ABHD14A-ACY1, ABHD14B, ABLIM3, ABTB2, ACACB, ACAD11, ACADVL, ACBD4, ACCS, ACE, ACKR3, ACOT6, ACOT8, ACOXL, ACSL1, ACTL10, ACTR1B, ACY1, ACYP2, ADA, ADAM15, ADAM19, ADAM8, ADAMTS13, ADAMTS19, ADCK5, ADCY5, ADCY6, ADGRB2, ADGRD1, ADK, ADM, ADM2, ADORA1, ADORA2A, ADPRHL1, ADRA2C, ADRB1, AEBP1, AFAP1L2, AFDN, AFG3L2, AGMAT, AGPAT1, AGR2, AHCYL2, AHR, AIFM3, AJAP1, AJM1, AJUBA, AKIRIN1, AKR1C1, AKT1, AKT1S1, ALDH16A1, ALDH1A3, ALKBH3, AMDHD2, AMOT, ANAPC7, ANKRD13B, ANKRD22, ANKRD37, ANOS1, ANTXR2, ANXA1, ANXA6, ANXA7, ANXA9, AP1S1, APEH, APLP1, APOE, APOL2, ARG2, ARHGAP15, ARHGAP21, ARHGAP40, ARHGDIG, ARHGEF19, ARHGEF25, ARHGEF38, ARHGEF39, ARHGEF9, ARID5B, ARL11, ARL3, ARL4D, ARMCX1, ARMCX2, ARNT2, ARPIN, ARRDC3, ARSK, ART5, ASAP3, ASCC2, ASDURF, ASL, ASNS, ASNSD1, ASPHD1, ASPRV1, ASTL, ATF1, ATF3, ATG14, ATG16L2, ATG4A, ATM, ATOH8, ATP10D, ATP13A5, ATP5MF-PTCD1, ATP5MK, ATP6V1F, ATP6V1G1, ATP7B, ATP8A2, ATPSCKMT, ATXN1, AUH, AUP1, B3GAT1, B4GALNT2, B4GALNT4, B9D1, BAG1, BAGE4, BAIAP2L1, BASP1, BATF, BBS9, BCAR3, BCAS1, BCKDHA, BCL2L13, BCL7B, BDKRB2, BECN1, BEX2, BEX3, BEX5, BHLHA15, BHLHE40, BICD2, BID, BIRC3, BLOC1S6, BMERB1, BMS1, BORCS8, BRD3OS, BRD7, BRK1, BRPF1, BRSK1, BST2, BTG1, BTG2, C11orf68, C12orf76, C14orf132, C17orf75, C18orf54, C19orf25, C19orf33, C19orf73, C1orf122, C1orf210, C1orf54, C1orf56, C2CD4D, C2orf68, C2orf81, C8G, C9orf78, CA11, CACNB2, CACTIN, CAD, CALB1, CALCR, CAMK2N1, CAMKMT, CAMLG, CAPN14, CARD9, CARF, CARNMT1, CASP7, CASP8, CASP9, CAT, CATSPER3, CATSPERZ, CBLB, CBLC, CBX6, CCDC170, CCDC184, CCDC24, CCDC25, CCDC28B, CCDC32, CCDC61, CCDC68, CCDC78, CCDC88B, CCDC92, CCL2, CCL20, CCL5, CCM2, CCN1, CCN5, CCR1, CD164, CD36, CD44, CD59, CDADC1, CDC26, CDC37, CDC50A, CDH10, CDK14, CDK18, CDK9, CDKN2B, CEACAM6, CEBPD, CELF5, CENPS-CORT, CEP164, CEP170, CEP20, CEP83, CFAP36, CFAP45, CFAP73, CGA, CGREF1, CHCHD10, CHCHD7, CHGA, CHRD, CHRM3, CHRNB1, CHST14, CHST3, CHSY3, CIB3, CITED2, CLCA2, CLCN4, CLCN6, CLDN1, CLDN15, CLEC3A, CLHC1, CLIC3, CLIP1, CLMN, CLPSL2, CLSTN3, CLTB, CNGB3, CNIH3, CNOT12, CNPY2, CNPY4, CNST, COASY, COG4, COL16A1, COL3A1, COL5A1, COL9A2, COMMD10, COMMD8, COPS8, COPZ2, COQ10A, COQ4, COQ8B, CORO1A, COX15, COX20, CPAMD8, CPE, CPLANE2, CPLX1, CPNE1, CPT1C, CREB3, CRIP1, CRPPA, CRYM, CRYZ, CSGALNACT1, CSK, CSNK2A2, CST6, CSTPP1, CTH, CTIF, CTRL, CTSH, CTTN, CUL7, CUL9, CUTA, CUTC, CXCL8, CXXC4, CYB5R1, CYCS, CYP24A1, CYP27B1, CYP4B1, DAAM1, DACT3, DAG1, DBN1, DCAF8, DCDC2, DCP2, DCUN1D3, DDAH2, DDHD1, DDIT3, DDX23, DDX24, DDX60L, DEMA1, DENND4A, DENND5A, DENND6B, DENR, DEXI, DGAT2, DGCR6, DGCR6L, DGUOK, DHRS11, DHRS3, DHX37, DHX58, DIAPH2, DIO1, DIO2, DIP2C, DISP3, DLG2, DLG5, DLK1, DMAC1, DMC1, DMKN, DMRTA1, DNAJB2, DNAJC12, DNAJC28, DNAJC30, DNAJC6, DNASE1L2, DOK3, DOT1L, DPAGT1, DPH3, DPH5, DPM3, DRC10, DRD1, DRD2, DROSHA, DSCAM, DUS1L, DUSP1, DUSP16, DUSP19, DUSP28, DUSP4, DYNLT3, DYRK3, DYRK4, DZANK1, EAPP, ECI1, EDIL3, EDN1, EDN2, EEA1, EEF1A2, EEF1AKMT3, EEIG2, EFNB2, EFNB3, EHD2, EID1, EID2B, EIF3B, EIF3F, EIPR1, ELAPOR1, ELF5, ELK4, ELL3, ELMO3, ELOVL4, ELP3, ELP5, EMC6, EMILIN1, EML6, ENO3, ENPEP, ENPP5, ENSA, ENTPD1, ENTREP3, EPAS1, EPDR1, EPHX4, EPN1, EPPK1, ERBB4, ERCC5, ERICH2, ERLIN2, ERRFI1, ETAA1, ETFB, ETFBKMT, ETFRF1, ETS2, ETV6, EVA1C, EVI5L, EVPL, EXD3, EXOC5, FAAH2, FAH, FAHD1, FAHD2A, FAIM2, FAM107B, FAM117A, FAM156B, FAM199X, FAM216A, FAM222B, FAM25A, FAM32A, FAM3A, FAM3C, FAM78A, FAM86B1, FBF1, FBXL15, FBXL22, FBXO48, FCHO1, FDPS, FDXACB1, FGD3, FGF18, FGFR2, FHIT, FHL2, FHL3, FHOD1, FIBP, FICD, FIS1, FKBP10, FKBP11, FKBP14, FKRP, FLT3LG, FMC1, FMO4, FNDC10, FOXN3, FOXO4, FOXP4, FOXRED1, FRAT2, FRK, FRMD3, FRMD5, FSD1, FSTL1, FSTL3, FTO, FUT9, FXN, FXYD5, FYN, FZD7, G3BP2, GALK2, GALNT14, GANAB, GANC, GAS6, GASK1B, GATB, GATD3, GATM, GBA1, GDAP1, GDPD5, GEM, GET1-SH3BGR, GHITM, GJC3, GK, GLB1L, GLE1, GLRX, GLS, GLTPD2, GLYCTK, GMDS, GMPR2, GNA14, GNGT1, GNPDA1, GOLGA2, GOLGA3, GPAA1, GPC5, GPR158, GPR162, GPR37L1, GPR87, GPRIN3, GPX2, GRAMD1B, GRAMD2A, GRB10, GRIPAP1, GRK4, GRK5, GSTA4, GSTT1, GSTZ1, GTF2E1, GTF2H1, GTF2H2C, GTF2H3, GTF3A, GTPBP3, GTPBP4, GULP1, GVQW3, GYS1, HABP4, HARBI1, HBEGF, HCFC1R1, HCST, HDDC3, HDGFL2, HDHD3, HECW2, HERPUD1, HEXIM1, HEXIM2, HFE, HGD, HIBCH, HIVEP3, HMG20B, HMGCLL1, HNMT, HNRNPDL, HOGA1, HOMER2, HOOK2, HOPX, HOXC6, HPDL, HPS3, HPS4, HS1BP3, HS2ST1, HSD11B1L, HSD17B14, HSDL2, HSPD1, HYAL3, HYPK, IBSP, IBTK, ICAM5, ID1, ID4, IDH1, IDS, IER3, IFI27, IFI27L2, IFI35, IFIT1, IFIT2, IFT27, IFT52, IFT54, IFT57, IFT74, IFT80, IGFBP3, IGFBP5, IGSF11, IKBIP, IKBKE, IKZF2, IL11RA, IL1R1, IL1RAPL2, IL20RB, ILDR1, IMMP1L, IMMP2L, INKA1, INPP5A, INSIG1, INSYN1, INTS10, IQCJ-SCHIP1, IQGAP2, IQSEC2, IRX3, ISCA1, ISL2, ISY1, ITGB5, ITGB6, ITPA, ITPR1, ITPRIPL2, IVL, IZUMO4, JARID2, JMY, JOSD2, JPH2, KARS1, KAT14, KCNJ8, KCNK12, KCNK15, KCNK2, KCNK3, KCNS3, KCTD17, KCTD20, KIAA1217, KIF12, KIF1C, KIF3C, KIF5C, KIF9, KLB, KLC2, KLF4, KLHDC3, KPNA5, KRABD2, KRT15, KRT16, KRT20, KRT32, KRT7, KRT80, KRT81, KRT83, KRT86, L1CAM, LACTB, LAD1, LAMB2, LAMB3, LAMC1, LAMTOR4, LAP3, LAS1L, LBHD1, LBX2, LDHD, LDLRAD4, LDOC1, LEKR1, LEMD1, LEPR, LGALS3, LGR6, LHB, LHFPL2, LIAT1, LIMCH1, LIMK2, LINGO3, LKAAEAR1, LMO1, LMTK3, LNP1, LONP1, LONRF2, LPCAT1, LPCAT4, LPGAT1, LRIF1, LRP2, LRRC15, LRRC23, LRRC45, LRRC61, LRTOMT, LSG1, LSM10, LTA4H, LTBP1, LTC4S, LXN, LYPD1, LYPD6, LYPD6B, LYRM7, LYRM9, LYST, MAB21L4, MACC1, MACROD2, MAGED1, MAGED2, MAGEF1, MAGI1, MAMDC4, MAN2B1, MAOA, MAP1LC3B2, MAP2, MAP2K1, MAP3K4, MAP4K4, MAP7D1, MAPK12, MAPK4, MAPK6, MAPKAPK3, MARCHF1, MARCHF5, MAT2B, MATK, MBD2, MBD5, MBLAC1, MCCC1, MCOLN2, MCRIP1, MCRIP2, MCTP1, MEA1, MECP2, MED11, MED29, MEIG1, MESD, METTL21A, METTL25B, METTL27, MEX3D, MFN1, MFSD1, MFSD6L, MGAT4A, MGMT, MGP, MICAL2, MIDN, MKNK2, MKRN2OS, MLEC, MLF1, MLYCD, MMEL1, MMP11, MMP16, MMP24OS, MMRN2, MORN3, MORN4, MOSPD1, MOSPD3, MPDZ, MPHOSPH10, MPI, MPZL2, MRFAP1, MRFAP1L1, MRM1, MROH6, MRPL22, MRPS25, MRPS34, MSRB1, MSRB2, MTCL1, MTERF2, MTF1, MTM1, MTRF1, MTURN, MVD, MVP, MX1, MXI1, MYEOV, MYH14, MYH9, MYL6, MYLK3, MYO18A, MYRFL, MYZAP, MZB1, MZF1, NAA20, NABP1, NAGS, NAP1L3, NAPSA, NARS2, NAT9, NBEA, NBEAL1, NCBP2AS2, NDP, NDRG4, NDUFA5, NDUFS2, NEDD8-MDP1, NEDD9, NEK6, NEK8, NELL2, NES, NEURL2, NFATC4, NFIC, NICN1, NIPSNAP2, NISCH, NIT1, NME3, NME7, NMNAT2, NOL6, NOLC1, NPAS1, NPIPB15, NPM3, NPPC, NPR3, NPRL3, NR4A2, NR4A3, NRL, NRN1L, NRSN2, NSF, NSMCE4A, NT5E, NT5M, NTF4, NTN4, NUAK2, NUDT13, NUDT17, NUDT22, NUDT7, NUPR1, NXNL2, OASL, OAZ2, OCEL1, ODAD3, ODAM, OGFR, OGG1, OLFM2, OPA1, OPN3, OR8G5, OSTC, OXLD1, P2RX2, P2RX4, P2RX5, P2RY6, P3H1, P4HA2, PABIR1, PACRG, PACSIN1, PADI3, PAFAH1B2, PAGR1, PALM3, PANO1, PAQR6, PARD6A, PARP11, PARP3, PBLD, PBX2, PCBP3, PCBP4, PCCA, PCDHA7, PCK2, PCMTD2, PCNX2, PCNX3, PCP4, PCSK7, PCSK9, PDCD7, PDCL3, PDE3B, PDE4B, PDE4D, PDE7A, PDE7B, PDGFRL, PDSS2, PDXP, PDZD7, PERP, PET117, PEX11G, PEX12, PFKFB4, PGCKA1, PGLYRP2, PHACTR2, PHEX, PHF5A, PHF7, PHLDA1, PHLDB2, PI15, PIGBOS1, PIGW, PIH1D1, PIK3AP1, PIP4P2, PIP5K1B, PIR, PISD, PITHD1, PITX1, PKN1, PLA2G12A, PLA2G4F, PLAAT2, PLCB1, PLCL1, PLEKHB2, PLEKHJ1, PLK2, PLP1, PLRG1, PLXNA4, PMEPA1, PMVK, POLD4, POLR2D, POLR3GL, POLR3H, POMGNT1, POP5, PPCDC, PPEF1, PPFIA3, PPIC, PPL, PPM1H, PPOX, PPP1CB, PPP1R11, PPP1R14B, PPP1R21, PPP1R36, PPP1R3B, PPP1R3C, PPP1R3E, PPP1R9B, PPP2R2A, PPP6R1, PPT1, PRAF2, PRAME, PRDX4, PRDX5, PRH1, PRICKLE2, PRKAR1B, PRKG1, PRMT6, PRODH, PRPF40B, PRR15L, PRR22, PRRG2, PRRT3, PRXL2A, PSD3, PSMC3, PSMC5, PSMG4, PTGES3L, PTGS1, PTPN21, PTPRCAP, PTRH1, PTX4, PWWP3B, R3HCC1, RAB27B, RAB5A, RAB6C, RABAC1, RABEP2, RABL6, RAC1, RAD23A, RAP2C, RASA3, RASD1, RASL10B, RASL11B, RASSF5, RASSF8, RBAK, RBBP5, RBCK1, RBM8A, RBP5, RCAN1, RCC1L, RCN3, RDH10, RDH16, REEP2, REEP5, RELL2, REX1BD, RFESD, RFTN1, RFTN2, RFX3, RGL1, RGS19, RGS2, RGS6, RHBDD3, RHBDL1, RHCG, RHOBTB1, RHOBTB2, RHOH, RHOV, RIBC1, RIDA, RIGI, RIIAD1, RIOK1, RIPK2, RIT1, RLN2, RMDN2, RNASEH1, RND3, RNF103-CHMP3, RNF144B, RNF225, ROBO1, ROM1, RORC, RPGR, RPGRIP1L, RPL11, RPL22L1, RPL26L1, RPL36A-HNRNPH2, RPP14, RPS10-NUDT3, RPS6KA2, RPS6KA4, RPS6KC1, RSPH1, RUNDC3B, RUNX2, S100A12, S100A14, S100A2, S100A8, S100A9, SACK1A, SALL2, SAMD13, SAMD9, SART1, SBDS, SCAND1, SCARF1, SCFD2, SCNN1A, SCNN1D, SCOC, SDCCAG8, SDF4, SDHB, SELENOM, SELENOW, SEMA3B, SEMA3E, SERF1B, SERINC2, SERPINA3, SERPINF1, SERPINI1, SETD7, SF3A2, SF3B2, SFXN2, SGK1, SGMS1, SH3BGRL3, SH3BP5, SH3GL3, SHF, SHH, SHISA2, SHLD2, SHTN1, SIPA1L1, SIRT4, SIRT6, SLC11A1, SLC14A1, SLC15A3, SLC16A13, SLC16A2, SLC16A9, SLC22A17, SLC22A31, SLC25A20, SLC25A21, SLC25A23, SLC25A42, SLC25A44, SLC26A2, SLC27A5, SLC27A6, SLC2A4, SLC31A2, SLC33A1, SLC35C1, SLC35E3, SLC37A2, SLC38A7, SLC39A11, SLC39A13, SLC40A1, SLC46A3, SLC50A1, SLC5A8, SLC67A1, SLC7A2, SLC8A1, SLC9A3, SLC9A5, SLITRK6, SLPI, SLURP1, SLX1B, SMAD9, SMARCE1, SMCO4, SMDT1, SMIM20, SMIM30, SMIM5, SMN2, SMOX, SMPDL3A, SMTN, SMYD3, SNAP25, SNAPC1, SNAPC2, SNAPC3, SNCG, SNRPA1, SNX21, SOWAHD, SP110, SP4, SPANXA1, SPATA24, SPATA25, SPHK2, SPINK4, SPOP, SPRY2, SPRYD4, SPSB4, SPTBN2, SPTLC3, SPTSSB, SRGAP2, SRGAP2B, SRGAP3, SRP19, SRSF8, ST13, ST3GAL3, ST3GAL4, ST3GAL5, ST6GAL1, ST8SIA4, STAT3, STEAP4, STK31, STK32C, STK38, STK40, STN1, STOML1, STRA6, STRAP, STX10, STX12, STX2, STX4, STXBP5, STYXL1, SULT1A1, SUMF2, SUPT3H, SUSD4, SVIL, SVIP, SWI5, SYBU, SYDE1, SYNE4, SYNGR3, SYT1, SYT8, SYTL5, TACC2, TAMM41, TARP, TARS3, TATDN1, TAX1BP3, TBC1D10B, TBC1D8B, TBC1D9, TBC1D9B, TBL1X, TCEA2, TCEANC2, TCF24, TCF3, TCTA, TDRKH, TENT5A, TENT5B, TENT5C, TEX19, TEX261, TFF3, TFPI, TFPT, TGFA, TGFBI, TGFBR3L, TGM1, THAP12, THAP7, THBS1, THBS3, THEM4, THOC5, THPO, THRSP, THTPA, THYN1, TIGD2, TIMM10B, TIMM13, TIMM8B, TIMMDC1, TIMP3, TK2, TLCD2, TLE5, TLE6, TM4SF1, TMCO6, TMED7-TICAM2, TMEFF1, TMEM125, TMEM139, TMEM141, TMEM163, TMEM167B, TMEM169, TMEM170B, TMEM175, TMEM184A, TMEM192, TMEM210, TMEM219, TMEM223, TMEM270, TMEM31, TMEM42, TMEM81, TMIE, TMOD2, TMSB4X, TMT1B, TMX3, TNFRSF11B, TNFRSF6B, TNFSF9, TNNI3, TOMM22, TP53I3, TP53TG3D, TP63, TPGS1, TPM1, TPM2, TPM4, TRABD, TRADD, TRAF1, TRAK1, TRAPPC5, TRAPPC6B, TRIB2, TRIM46, TRIM5, TRIM52, TRIM65, TRIML2, TRIOBP, TRIP6, TRIQK, TRMT1L, TRMT2B, TRPC1, TSACC, TSC22D1, TSHZ1, TSNAX, TSPAN1, TSPAN5, TSPAN9, TSPYL4, TSR2, TSTD3P, TTC12, TTC31, TTC33, TTC9B, TTPAL, TUBG2, TUFM, TUFT1, TVP23C-CDRT4, TXNDC12, TYRP1, TYW3, TZMP1, UBAC1, UBE2E2, UBE2L6, UBE3A, UBLCP1, UBP1, UCHL1, UMODL1, UNC45A, UNC5B, UNC5C, UPK3A, UPK3B, UPRT, UQCC4, UQCC5, USE1, USO1, USP27X, USP43, USP5, USPL1, UST, VAMP5, VASH1, VAT1, VAT1L, VEPH1, VIL1, VLDLR, VOPP1, VPS26C, VTN, VWF, WBP11, WDPCP, WDR24, WDR45, WDR54, WDR5B, WDR73, WDR89, WIPI1, WWC1, XG, XPC, XPR1, XYLB, XYLT1, YIPF2, ZBED3, ZBED4, ZBED8L, ZBTB25, ZBTB47, ZBTB5, ZC2HC1A, ZCCHC3, ZCWPW1, ZDHHC6, ZFP36L2, ZFP90, ZFTRAF1, ZG16B, ZGLP1, ZIC3, ZKSCAN2, ZKSCAN5, ZMAT1, ZMAT4, ZMYM6, ZNF10, ZNF12, ZNF121, ZNF134, ZNF136, ZNF138, ZNF140, ZNF141, ZNF160, ZNF165, ZNF17, ZNF18, ZNF180, ZNF181, ZNF182, ZNF184, ZNF219, ZNF224, ZNF225, ZNF226, ZNF227, ZNF233, ZNF234, ZNF235, ZNF248, ZNF253, ZNF263, ZNF264, ZNF267, ZNF268, ZNF28, ZNF281, ZNF286A, ZNF287, ZNF302, ZNF317, ZNF337, ZNF343, ZNF347, ZNF354A, ZNF37A, ZNF385A, ZNF41, ZNF416, ZNF419, ZNF420, ZNF429, ZNF438, ZNF440, ZNF45, ZNF462, ZNF468, ZNF484, ZNF514, ZNF525, ZNF527, ZNF529, ZNF540, ZNF544, ZNF549, ZNF550, ZNF551, ZNF558, ZNF567, ZNF569, ZNF570, ZNF571, ZNF580, ZNF585B, ZNF587B, ZNF589, ZNF599, ZNF600, ZNF615, ZNF616, ZNF629, ZNF630, ZNF658, ZNF664, ZNF678, ZNF680, ZNF681, ZNF682, ZNF699, ZNF701, ZNF704, ZNF708, ZNF713, ZNF721, ZNF724, ZNF727, ZNF76, ZNF761, ZNF765, ZNF766, ZNF77, ZNF780B, ZNF789, ZNF790, ZNF791, ZNF793, ZNF805, ZNF808, ZNF813, ZNF816, ZNF83, ZNF841, ZNF845, ZNF846, ZNF852, ZNF860, ZNF875, ZNF888, ZNF91, ZNG1A, ZNG1B, ZNG1E, ZRANB3, ZSCAN2, ZSCAN20, ZSCAN29, ZSCAN30, ZSCAN31, ZSCAN5A, ZW10
